Paper: PMC11299415
Gene lists read by software from the paper's tables and supplementary files (Rummagene). Names were converted to human gene symbols, whatever the organism studied; row order is not kept.

Column: 12943_2024_2048_MOESM1_ESM.xlsx-Table_S5_-_NGS_data-Unnamed_5
Genes (23): NBN LZTR1 SIRPA CNTRL RAD51 BCL9L FANCG APC BABAM2 EZH2 CTNND1 DCC RB1 MECOM CLTCL1 NF1 PTEN CEBPA BRCA1 ATM TP53 FANCA BLM
